Source: Rummagene, which extracts columns of genes from supplementary tables. Genes are given as human symbols even where the study used another organism, and not in the table's order.

Genes (49): AAK1 ABI3 ACLY ADCK5 AGT AKR1B1 AKT1 ALOX15B AR ARPC1B ASF1A ASPH ATF7IP ATM AURKA AXL BAG3 BCL6 BHLHE40 BLK BLVRA BMI1 BRAF BRCA1 BRD7 BTG3 CAV1 CBX7 CBX8 CCND1 CDK1 CDK18 CDK2AP1 CDK4 CDK6 CDKN1A CDKN1B CDKN1C CDKN2A CDKN2AIP CDKN2B CEBPB CENPA CHEK1 CKB CPEB1 CSNK1A1 CTNNAL1 SELENOH
Column: 41598_2024_83268_MOESM1_ESM.docx-0-Gene

Genes (49): CCN1 CXCL1 DDB2 DEK DGCR8 DHCR24 DHX9 DLX2 DPY30 DUSP16 DUSP3 E2F1 EHF ENDOG EPHA3 ERRFI1 ETS1 ETS2 EWSR1 EZH2 FASTK FBXO31 FOS FOXM1 FOXO3 FXR1 G6PD GAPDH GATA4 GKN1 GLB1 GNG11 GRK6 HDAC1 HDAC4 HEPACAM HIVEP1 HJURP HK3 HMGB1 HRAS HSPA5 HSPB2 ID1 ID4 IFNG IGFBP1 IGFBP3 IGFBP6
Column: 41598_2024_83268_MOESM1_ESM.docx-0-CSNK2A

Genes (46): CIP2A CXCL8 IL1A ING1 ING2 IRF3 IRF5 IRF7 ITGB4 ITPK1 ITPKB ITSN2 KCNJ12 KDM4A KDM5B KL KSR2 LATS1 LEO1 LGALS3 LIMA1 LIMK1 MAD2L1 MAGEA2 MAGOH MAP2K1 MAP2K2 MAP2K3 MAP2K6 MAP2K7 MAP3K6 MAP3K7 MAP4K1 MAPK12 MAPK14 MAPKAPK5 MAST1 MATK MCL1 MCRS1 MDH1 MECP2 MMP9 MOB3A MORC3 MXD4
Column: 41598_2024_83268_MOESM1_ESM.docx-0-IGFBP5

Genes (47): CAVIN1 MYC MYLK NADK NANOG NDRG1 NEK1 NEK4 NEK6 NFE2L2 NINJ1 NOTCH3 NOX4 NR2E1 NTN4 NUAK1 OTX2 P3H1 PAK4 PATZ1 PBRM1 PCGF2 PDCD10 PDIK1L PDPK1 PDZD2 PEBP1 PEX19 PIAS4 PIM1 PKM PLA2R1 PML PMVK PNPT1 POT1 POU5F1 PPM1B PPM1D PRKCD PRKCH PRMT6 PROX1 PRPF19 PSMB5 PSMD14 PTTG1
Column: 41598_2024_83268_MOESM1_ESM.docx-0-MVK

Genes (48): RAF1 RB1 RBP2 RBX1 RNASEL RPS6KA6 RSL1D1 RUNX1 RUVBL2 SENP1 SENP2 SENP7 SERPINE1 SFN SGK1 SIK1 SIN3B SIRT1 SIRT6 SIX1 SLC13A3 SLC16A7 SMARCA4 SMARCB1 SMG1 SMURF2 SNAI1 SOCS1 SOD1 SORBS2 SOX2 SOX5 SP1 SPIN1 SPOP SRC SREBF1 SRSF1 STAT5B STK32C STK40 SUPT5H SYK TACC3 TBX2 TERF2 TERT TFAP4
Column: 41598_2024_83268_MOESM1_ESM.docx-0-RAD21

Genes (29): TGFB1I1 TLR3 TMSB4X TNFSF13 TNFSF15 TOP1 TP53 TP63 TPR TRIM28 TRPM8 TXN TXNIP TYK2 UBTD1 USP1 VEGFA VENTX WNT16 WNT2 WRN WT1 WWP1 XAF1 YAP1 YPEL3 ZFP36 ZMAT3 ZNF148
Column: 41598_2024_83268_MOESM1_ESM.docx-0-TFDP1

Genes (434): AASS ABLIM1 ACACB ACKR1 ADA2 ADAMTS1 ADAMTS5 ADAMTS9 ADH1B ADM AIF1 AKIRIN1 ANGPTL4 ANGPTL7 ANKH ANKRD11 ANKRD36B ANOS1 APLNR APOD APOLD1 ARC ARID5A ATF3 ATP8B1 B3GALNT1 BAG3 BCL6 BGN BHLHE40 BLNK BMAL1 BTC BTG2 C14orf132 C17orf75 C1QTNF3 C1orf54 CALML4 CAPG CBR1 CBR3 CCDC102B CCL19 CCL20 CCL25 CCL8 CCN1 CCNL1 CCZ1B CD2 CD37 CD52 CDH11 CDKN1A CEBPA CEBPD CH25H CHD1 CHST7 CLDN5 CLEC4A CLIC3 CMKLR2 COG7 COL1A2 COL3A1 COL5A1 COPZ2 CORO1A COXFA4L2 CPA3 CRABP2 CRIP1 CRISPLD2 CRY2 CSF1R CSN1S1 CX3CR1 CXADR CXCL2 CXCL3 CXCL8 CYP27A1 CYP4B1 DDIT4 DDX21 DDX24 DDX3Y DDX43 DENND1B DEPP1 DNAJC3 DOCK2 DPT DPYS DUOX2 DUSP1 DUSP2 DUSP4 DUSP5 DUSP8 DYM DYRK3 EBLN2 EDN1 EDNRB EFNB2 EGR1 EIF1AY EIF4A1 ELL2 EMP1 EPN1 EPYC ERAP2 ERMAP FAM107A FAM110D FANCF FAP FBP1 FBXW12 FCER1A FDXR FGGY FKBP5 FLRT2 FNDC11 FNDC4 FOS FOSB FOSL1 FOSL2 FOXC2 FOXO3 FRMD4A FUCA1 FZD8 GABARAPL1 GABRA4 GABRB1 GADD45A GADD45B GAL3ST4 GAMT GAP43 GASK1B GCH1 GCHFR GLRB GLT8D2 GOLM1 GPM6A GPR183 GPR65 GPR88 GPRC5A GRB10 GSN GSTT1 GSTZ1 GUCA1A HAS1 HCFC1R1 HEMK2 HK3 HLA-DMB HLA-DPA1 HLA-DPB1 HLA-DQA1 HNRNPA1 HPGDS HS3ST3A1 HSD11B2 HTR2B IER2 IER3 IER5 IFI30 IFIT1 IGK IL11RA IL15RA IL1B IL1R1 IL1R2 IL3RA IL6 INHBB IRAG2 IRAK3 IRS2 ISLR ITGA4 JCHAIN JPT1 JUN JUNB JUND KCNK15 KCNN4 KDELR3 KDM5D KDM6B KIF11 KLF13 KLF4 KLF6 KLF9 KLHL29 KLHL4 LAIR1 LAMA3 LBP LDLR LGALSL LGI2 LIF LIPC LOXL1 LRCH1 LRP1B LRRC15 LRRC17 LST1 LTA4H LTC4S LY86 MAFF MAOA MAP1B MAP3K8 MAPKBP1 MCF2L MCL1 MCOLN3 ME2 MED1 MED13L MEST MFAP5 MGAT4C MKNK2 MMP1 MMP3 MMP9 MN1 MORN3 MS4A1 MT1M MTHFD2 MTUS2 MXD1 MXRA5 MYC MYOM2 MZT2B NAA15 NALF1 NAMPT NAP1L3 NCF1 NDC80 NEDD9 NELL1 NFIL3 NFIX NFKBIA NID2 NKG7 NLGN4Y NPAS2 NPL NPTX2 NR4A1 NR4A2 NR4A3 NR5A1 NREP NUDT1 NUDT11 OGN OLR1 OSGEPL1 PCDH12 PDK4 PDZRN4 PER1 PER3 PFKFB3 PHACTR1 PHKA1 PIGA PIM1 PKIA PLIN2 PLXNC1 PMAIP1 PNMA8A PNMT PNRC1 PODNL1 POU2AF1 PPARGC1A PPP1R15A PRG2 PRR11 PSG7 PTGDS PTGS2 PTHLH PTN PTX3 QTRT1 RBM4 RGS1 RGS13 RGS16 RGS2 RHOB RHOBTB1 RND1 RNF19A RPE65 RPGR RPS4Y1 RRAD RRAS RTN1 RTP4 RUFY2 S100P SBNO2 SCAF4 SCD SCG2 SCRG1 SDC1 SDC3 SDC4 SELE SERPINE1 SGCA SGCG SIL1 SIX1 SLC16A7 SLC18A2 SLC19A2 SLC29A3 SLC2A3 SLC39A14 SLC5A3 SLC6A3 SLC7A5 SLC7A8 SLC9A5 SLC9D1 SLCO4A1 SNAI1 SNCAIP SOCS3 SORL1 SPP1 SPRY1 SRRM2 ST8SIA1 ST8SIA4 STC1 STMN2 STX11 SYK SYT17 TAC1 TAOK1 TBKBP1 TCIM TDO2 TFRC TGFBR2 THBD THBS1 THBS4 THY1 TIPARP TIPE1 TK1 TLR7 TLR8 TM4SF1 TMEM106C TMEM51 TNFAIP3 TNFRSF10B TNFRSF11A TNFRSF11B TNFRSF17 TNFSF11 TNFSF12 TNKS2 TOP1 TPPP3 TRA2A TREM2 TRIL TSPAN2 TTLL1 TYROBP UCP2 UGCG USP53 USP9Y VAMP8 VEGFA VEGFC WIF1 WNT5B ZBED8 ZBTB16 ZBTB43 ZBTB7C ZC3H12A ZFAND5 ZFP36 ZFP36L2 ZIC1 ZKSCAN4 ZMYM2 ZNF135 ZNF160 ZNF331 ZNF668 ZNF671
Column: 41598_2024_83268_MOESM2_ESM.csv--Unnamed_0; 41598_2024_83268_MOESM2_ESM.csv--probe_id

Genes (6): CDKN1A GAPDH MCL1 MYC SNAI1 VEGFA
Column: 41598_2024_83268_MOESM3_ESM.docx-0-Gene

Paper: PMC11686076
